Gene lists read by software from the paper's tables and supplementary files (Rummagene). Names were converted to human gene symbols, whatever the organism studied; row order is not kept.

Genes (122): ADCY2 ADD3 ADGRV1 AGPAT1 ALAS1 ALOX5AP ANKHD1 ANKHD1-EIF4EBP3 B3GLCT BCL11B BTN2A1 CACNA1C CACNB2 CADM2 CDAN1 CILP2 CNIH2 CUL4A DHRS11 DOCK2 FADS1 FADS2 FEN1 GAL3ST3 GGNBP2 GLI1 GLT8D1 GNL3 GNRH1 GPR35 GRINA H1-5 H2BC15 H4C13 HAPLN4 HARS1 HARS2 HROB HTR6 IL2 ILF3 INSYN2B ITIH1 ITIH3 ITIH4 KCNB1 KCNJ15 KLC2 LCAT LRFN4 LRRC57 LYSMD3 MAD1L1 MED24 MRM1 MRPS14 MRPS33 MSRA MUSTN1 MYRF NAB2 NBL1 NCAM1 NDUFA13 NEK4 NMB NT5DC2 OR2B2 OSBPL2 PACS1 PACSIN2 PARP10 PBRM1 PC PCDHA1 PCDHA12 PCDHA4 PCDHA7 PCDHA9 PI3 PLEC PRKCB RBPJL REEP2 RGS7 RPRD2 RPS6KA2 SEC11A SEMG1 SEMG2 SFMBT1 SFTA2 SLIT3 SP4 SPCS1 STAB1 STARD9 STIMATE STIMATE-MUSTN1 STK4 SYNE1 TLR9 TM6SF2 TMCO4 TMCO6 TMEM258 TOP6BL TRANK1 TRIM26 TSSK6 TTBK2 UBTF UQCC5 WDR55 WDR73 WSCD2 YIF1A YJEFN3 ZMAT2 ZNF592 ZNHIT3 ZSCAN2
Column: DataSheet1.xlsx-Table_S4-Table_S4_Results_for_significant_genes_of_BDI_BD_II_and_CC-GWAS_from_gene-based_tests_conducted_using_MAGMA
Caption: Click here for additional data file

Genes (115): ADCY2 ADD3 ADGRV1 AGPAT1 ALAS1 ALOX5AP ANKHD1 ANKHD1-EIF4EBP3 B3GLCT BCL11B BTN2A1 CACNA1C CACNB2 CADM2 CDAN1 CILP2 CNIH2 CUL4A DOCK2 FADS1 FADS2 FEN1 GAL3ST3 GLI1 GLT8D1 GNL3 GNRH1 GPR35 GRINA H1-5 H2BC15 HAPLN4 HARS1 HARS2 HROB HTR6 IL2 ILF3 INSYN2B ITIH1 ITIH3 ITIH4 KCNB1 KCNJ15 KLC2 LCAT LRFN4 LRRC57 LYSMD3 MAD1L1 MED24 MRPS14 MRPS33 MSRA MUSTN1 MYRF NAB2 NCAM1 NDUFA13 NEK4 NMB NT5DC2 OR2B2 OSBPL2 PACS1 PACSIN2 PARP10 PBRM1 PC PCDHA1 PCDHA12 PCDHA4 PCDHA7 PCDHA9 PI3 PLEC PRKCB RBPJL REEP2 RGS7 RPRD2 RPS6KA2 SEC11A SEMG1 SEMG2 SFMBT1 SFTA2 SLIT3 SP4 SPCS1 STAB1 STARD9 STIMATE STIMATE-MUSTN1 STK4 SYNE1 TM6SF2 TMCO4 TMCO6 TMEM258 TOP6BL TRANK1 TRIM26 TSSK6 TTBK2 UBTF UQCC5 WDR55 WDR73 WSCD2 YIF1A YJEFN3 ZMAT2 ZNF592 ZSCAN2
Column: DataSheet1.xlsx-Table_S4-Unnamed_1
Caption: Click here for additional data file

Genes (41): ADD3 ARFGAP3 B4GAT1 CDAN1 CEBPZ CNIH2 CNNM4 FADS1 FAM53C FLOT1 GLT8D1 GLYCTK GNL3 GRINA HOMER2 HTR6 IER3 ITIH3 LMAN2L LRFN4 LRRC57 MARS1 MRM2 NDUFA13 NMB PACS1 PI3 PIP4K2C PPM1M PRSS16 RAD9B SEMG1 SPCS1 TMCO4 TMEM258 TSSK6 TUBB VPS29 ZMAT2 ZNF101 ZSCAN2
Column: DataSheet1.xlsx-Table_S6-Table_S6_Integrated_eQTL_loci_in_blood_from_eQTLGen_Consortium_associated_with_BD_type_I_BD_I_at_p_SMR_0_05_after_multiple_testing_p_HEIDI_0_01; DataSheet1.xlsx-Table_S6-Unnamed_3
Caption: Click here for additional data file

Genes (40): ADD3 ARFGAP3 B4GAT1 CDAN1 CEBPZ CNIH2 CNNM4 FADS1 FLOT1 GLT8D1 GLYCTK GNL3 GRINA HOMER2 HTR6 IER3 ITIH3 LMAN2L LRFN4 LRRC57 MARS1 MRM2 NDUFA13 NMB PACS1 PI3 PIP4K2C PPM1M PRSS16 RAD9B SEMG1 SPCS1 TMCO4 TMEM258 TSSK6 TUBB VPS29 ZMAT2 ZNF101 ZSCAN2
Column: DataSheet1.xlsx-Table_S6-Unnamed_2
Caption: Click here for additional data file

Genes (9): CACNA1B FADS1 GNL3 LOC124902694 PACS1 PARP10 PCDHA13 STK4 TMEM258
Column: DataSheet1.xlsx-Table_S7-Table_S7_Integrated_eQTL_loci_in_brain_from_meta-analyzed_data_GTEX_CMC_and_ROSMAP_associated_with_BD_type_I_BD_I_at_p_SMR_0_05_after_multiple_testing_p_HEIDI_0_01
Caption: Click here for additional data file

Genes (10): CACNA1B FADS1 GGNBP2 GNL3 MYO19 PACS1 PARP10 PCDHA13 STK4 TMEM258
Column: DataSheet1.xlsx-Table_S7-Unnamed_2
Caption: Click here for additional data file

Genes (147): ABCC8 ACTR1B AIDA ALMS1 ARFGAP3 ARHGEF4 ASPDH ASPHD1 ATN1 AXDND1 BLOC1S2 BLTP1 BTN3A2 C15orf40 C4A C4orf33 CACNA1B CATSPERZ CD300A CDCA3 CDHR1 CEBPZ CENPQ CFAP210 CHLSN CIAO1 CLDN9 COG4 CTCF CTSF CWF19L1 CZIB DECR2 DHFR DHODH DHRS11 DNAAF5 DPEP1 DSN1 DUS2 DXO EDEM2 FADS1 FAM177A1 FANCA FKRP FLYWCH1 GABRA2 GJC3 GNAI1 GNB1L GNL3 GOLGA6L10 GOSR1 GSDME HACD2 HLA-C HLA-DMA HYAL3 IK ITIH4 KCNN3 LARS1 LAYN LRRC23 LRRFIP2 MADD MAEA MCCC1 MED24 MIS12 MMD MNMIP1 MRM2 MSH3 MTUS1 MYO19 NECTIN3 NME1 NME2 NSUN2 NT5C NUDT18 NUTM2A PACS1 PALS2 PCDHA13 PCDHA7 PCDHB12 PCDHB7 PCDHB8 PDHB PIGC PKMYT1 PLEC POMZP3 PPM1M PREX2 PRKD3 PRSS16 PRSS35 PSORS1C1 RBM20 RCBTB1 RFT1 RNF212 RPRD2 SEZ6 SF3B1 SFXN4 SLC25A27 SLC39A11 SMIM19 SNX16 SNX19 SPATA20 SPIRE2 SPSB2 SSR1 STIMATE TAF1A TDRD6 TECTB THOC7 TIMP4 TMCO6 TOP6BL TRIT1 TSGA10 TSSK6 UBAC1 UTP18 UVSSA VARS2 VPS29 VPS4A WDR55 XPNPEP3 YIF1A ZBTB5 ZNF34 ZNF418 ZNF501 ZNF502 ZP3 ZSCAN23 ZSCAN31
Column: DataSheet1.xlsx-Table_S8-Unnamed_13
Caption: Click here for additional data file

Genes (252): A4GALT ABCA8 ACBD3 ACTR1B ADA ADD3 ADGRV1 ADISSP AIDA ALMS1 AP1M2 ARFGAP3 ARHGAP9 ARHGDIG ARL17B AS3MT ASB16 ASPDH ATP13A1 B4GALT5 BAP1 BLOC1S2 BLTP1 BRMS1 BTN3A2 C19orf18 CACNA1B CACNA1C CADM2 CALCB CAPN3 CATSPERZ CCDC116 CCDC25 CCDC66 CD40 CDAN1 CDCA3 CDHR1 CDIPT CDK2AP1 CEBPZ CEP295 CFAP210 CFAP251 CHD1L CHLSN CILP2 CLDN23 COA5 COG8 COMMD2 CRAMP1 CRHR1 CRLF3 CRYBB2 CTCF CTSF CWF19L1 CYB5R3 CZIB DARS2 DCAKD DDHD2 DDX55 DECR2 DET1 DHFR DHODH DHRS11 DMXL2 DNAAF5 DUS2 DYNLL1 EDEM2 FAAP20 FADS1 FADS3 FGF10 FKBP14 GABRD GLT8D1 GLTP GLYCTK GNL3 GOLGA7B GOSR1 GSDMA GSDME GTF2H5 HARS1 HAUS2 HBQ1 HFE HSD11B2 INO80E ITIH4 ITPRIPL1 KATNAL1 KCNJ6 KCNS1 KIAA1143 KREMEN2 LARS1 LMAN1L LMAN2L LRFN4 LRP8 LRRC23 LRRC36 LRRC37A LYG1 LYZ LYZL4 MC1R MCCC1 MCM3AP MED24 MFAP3L MITD1 MMD MNMIP1 MRM1 MRM2 MROH1 MRPS33 MSH3 MYH7B MYO18A MYO19 NAT8 NBL1 NCOA6 NDUFAF7 NDUFS2 NEK7 NIP7 NIPSNAP2 NME1-NME2 NPIPB9 NSUN2 NSUN4 NT5C2 NUDT18 PACS1 PACSIN2 PARP10 PCDHA10 PCDHA12 PCDHA13 PCDHA2 PCDHA3 PCDHA4 PCDHA7 PCDHA8 PCDHA9 PCDHB10 PCDHB14 PCDHB16 PCDHB3 PCDHB7 PCDHB8 PCDHGA5 PCDHGA9 PCNT PDF PGM3 PISD PITPNM2 PLEC PLEKHA8 PLPP5 POC1A POMZP3 PPM1F PPM1M PRDX5 PRIMPOL PRKCD PRKD3 PROZ PRSS35 PRSS51 PSMA4 RALB RANBP10 RAPGEFL1 RCBTB1 RFT1 RMI1 RNF24 RPRD2 RRP12 SAT2 SCN1A SCRN2 SEMA3G SERHL2 SERPINI1 SF3B1 SFMBT1 SHARPIN SLC9D1 SLPI SMIM19 SNAI1 SNX16 SNX19 SPIRE2 SPSB2 SPTBN2 SRA1 SRPRB SRR SSBP2 STIMATE STMN4 STX2 SUGP2 SUMF1 SYNRG TAMM41 TCAIM TERF2 THAP5 THOC7 THUMPD3 TLR9 TMCO6 TMEM229B TOP3B TOP6BL TPH1 TRIM35 TRIM69 TRIT1 TTBK2 TTLL1 TYW5 UBE2E3 UBE2G2 USP33 WDR73 WIPF3 XPNPEP3 YIPF2 YWHAB ZDHHC3 ZMAT2 ZNF34 ZNF660 ZNF704
Column: DataSheet1.xlsx-Table_S9-Unnamed_1
Caption: Click here for additional data file

Genes (15): BTN3A2 CASP8 CEP295 CILP2 FLACC1 GNL3 NOS2 PGAP3 SPTBN2 SRGAP2C TIPIN TMEM50B XPNPEP3 ZNF117 ZWILCH
Column: DataSheet1.xlsx-Table_S11-Unnamed_1
Caption: Click here for additional data file

Genes (336): A4GALT ABCA8 ABCC8 ACBD3 ACTR1B ADA ADD3 ADGRV1 ADISSP AIDA ALMS1 AP1M2 ARFGAP3 ARHGAP9 ARHGDIG ARHGEF4 ARL17B AS3MT ASB16 ASPDH ASPHD1 ATN1 ATP13A1 AXDND1 B4GALT5 BAP1 BLOC1S2 BLTP1 BRMS1 BTN3A2 C15orf40 C19orf18 C4orf33 CACNA1B CACNA1C CADM2 CALCB CAPN3 CASP8 CATSPERZ CCDC116 CCDC25 CCDC66 CD300A CD40 CDAN1 CDCA3 CDHR1 CDIPT CDK2AP1 CEBPZ CENPQ CEP295 CFAP210 CFAP251 CHD1L CHLSN CIAO1 CILP2 CLDN23 CLDN9 COA5 COG4 COG8 COMMD2 CRAMP1 CRHR1 CRLF3 CRYBB2 CTCF CTSF CWF19L1 CYB5R3 CZIB DARS2 DCAKD DDHD2 DDX55 DECR2 DET1 DHFR DHODH DHRS11 DMXL2 DNAAF5 DPEP1 DSN1 DUS2 DYNLL1 EDEM2 FAAP20 FADS1 FADS3 FAM177A1 FANCA FGF10 FKBP14 FKRP FLACC1 FLYWCH1 GABRA2 GABRD GJC3 GLT8D1 GLTP GLYCTK GNAI1 GNB1L GNL3 GOLGA6L10 GOLGA7B GOSR1 GSDMA GSDME GTF2H5 HACD2 HARS1 HAUS2 HBQ1 HFE HSD11B2 HYAL3 IK INO80E ITIH4 ITPRIPL1 KATNAL1 KCNJ6 KCNN3 KCNS1 KIAA1143 KREMEN2 LARS1 LAYN LMAN1L LMAN2L LRFN4 LRP8 LRRC23 LRRC36 LRRC37A LRRFIP2 LYG1 LYZ LYZL4 MADD MAEA MC1R MCCC1 MCM3AP MED24 MFAP3L MIS12 MITD1 MMD MNMIP1 MRM1 MRM2 MROH1 MRPS33 MSH3 MTUS1 MYH7B MYO18A MYO19 NAT8 NBL1 NCOA6 NDUFAF7 NDUFS2 NECTIN3 NEK7 NIP7 NIPSNAP2 NME1 NME1-NME2 NME2 NOS2 NPIPB9 NSUN2 NSUN4 NT5C NT5C2 NUDT18 NUTM2A PACS1 PACSIN2 PALS2 PARP10 PCDHA10 PCDHA12 PCDHA13 PCDHA2 PCDHA3 PCDHA4 PCDHA7 PCDHA8 PCDHA9 PCDHB10 PCDHB12 PCDHB14 PCDHB16 PCDHB3 PCDHB7 PCDHB8 PCDHGA5 PCDHGA9 PCNT PDF PDHB PGAP3 PGM3 PIGC PISD PITPNM2 PKMYT1 PLEC PLEKHA8 PLPP5 POC1A POMZP3 PPM1F PPM1M PRDX5 PREX2 PRIMPOL PRKCD PRKD3 PROZ PRSS16 PRSS35 PRSS51 PSMA4 PSORS1C1 RALB RANBP10 RAPGEFL1 RBM20 RCBTB1 RFT1 RMI1 RNF212 RNF24 RPRD2 RRP12 SAT2 SCN1A SCRN2 SEMA3G SERHL2 SERPINI1 SEZ6 SF3B1 SFMBT1 SFXN4 SHARPIN SLC25A27 SLC39A11 SLC9D1 SLPI SMIM19 SNAI1 SNX16 SNX19 SPATA20 SPIRE2 SPSB2 SPTBN2 SRA1 SRGAP2C SRPRB SRR SSBP2 SSR1 STIMATE STMN4 STX2 SUGP2 SUMF1 SYNRG TAF1A TAMM41 TCAIM TDRD6 TECTB TERF2 THAP5 THOC7 THUMPD3 TIMP4 TIPIN TLR9 TMCO6 TMEM229B TMEM50B TOP3B TOP6BL TPH1 TRIM35 TRIM69 TRIT1 TSGA10 TSSK6 TTBK2 TTLL1 TYW5 UBAC1 UBE2E3 UBE2G2 USP33 UTP18 UVSSA VARS2 VPS29 VPS4A WDR55 WDR73 WIPF3 XPNPEP3 YIF1A YIPF2 YWHAB ZBTB5 ZDHHC3 ZMAT2 ZNF117 ZNF34 ZNF418 ZNF501 ZNF502 ZNF660 ZNF704 ZP3 ZSCAN23 ZSCAN31 ZWILCH
Column: DataSheet1.xlsx-Table_S12-Unnamed_3
Caption: Click here for additional data file

Paper: PMC9334650
